Paper: PMC5003815 (part 1 of 2)
Source: Rummagene, which extracts columns of genes from supplementary tables. Genes are given as human symbols even where the study used another organism, and not in the table's order.

Column: mmc2.xlsx-RBDpep-ENSG
Caption: al., 2012. RBDmap identifies an RBDpep at the N terminus of TXN (Figure 4B; **Table S1**)  Table S1. List of RBDs and Their Respective Peptides, Identified by RBDmap, Related to Figures 1 and S1
Genes (528): TAGLN2 HNRNPH1 PPID RBM45 DLD IGF2BP1 DHX9 MRPL24 KHSRP RNH1 CISD1 ALDOA NDRG1 STIP1 IGF2BP2 HNRNPF MSN ALDH18A1 PSMC2 DRC9 MSI2 RPS19 MRPL19 TRA2A IGF2BP3 TPX2 MRPL28 RPS21 GCN1 NAA50 TSFM EEF2 YBX3 PUM1 NCBP2 NONO PPIL4 LARP1 TNS1 CCT2 LARP4 CNN1 RSL1D1 DBT IDH2 CTTN LASP1 EIF3I DDX21 SRRM2 RPS5 ILF2 CC2D1B DHX8 TMSB4X ACAT1 RPL23A PARP12 HNRNPA0 PWP2 CIRBP RBMS2 DYNC1I2 RBM10 PHGDH SRSF6 PTBP1 LIN28B H1-5 RBM39 NOP9 TKT STRAP SNRPD1 GMPR2 RBMX CD44 LARP4B NHP2 CEP43 RPL18A MAP1B PTCD3 ELAVL2 SNTB2 RPLP2 TARS1 MRPS23 TES RPL12 ANK3 TACO1 SNTB1 ADD3 CNDP2 ATXN2L SSB SPAG9 ATP5F1C EIF4H COPB1 SFPQ ABCE1 MAP4 SNRPG TCP1 RPL36 PABPC1 HNRNPK CADM1 RPUSD3 PDAP1 H1-4 EIF2S2 CELF1 ESRP2 CSDE1 SERBP1 RPF2 HNRNPH3 DST EPRS1 DDX5 STK10 ELAVL1 RPUSD4 FARSB PPRC1 RBM5 HNRNPLL EIF3G RBM15 SLIRP RALY LIMA1 TARDBP SARS1 POLDIP3 ADK DDX27 SRPRA STX18 CNOT12 ZFR CCDC9 ZFP36L2 UBE2L3 PRRC2C RDX RPS16 SRSF7 SORBS1 HSPE1 ZNF326 PDS5A SPEN MRPL51 RACK1 FASTKD2 GAS2 SEC62 DCTN2 EIF4G1 NSFL1C ENO1 CALD1 RBM4 RPS3 HSP90AA1 NSUN2 RPL24 COL14A1 HMGA1 RPL13 TUFM NGDN USO1 MYBBP1A HNRNPD ELOA AFF4 GP2 NQO1 TRUB2 HSPA8 CNBP NOP58 A1CF RPS3A EEF1D FLNA CRYAB SUCO TIAL1 SRP72 LMNA SF3B4 RPL6 UBQLN1 HSPA9 SRSF3 MRPL34 PDLIM5 CFL1 NUCLEOLIN ERP29 CISD2 EXOSC6 SRSF10 CSTF2 ALDH6A1 DNAJB12 HNRNPA3 TXN HNRNPU EWSR1 UBAP2L MRPS18C NUFIP2 ILF3 PARK7 TSLIG3A TIA1 ALDOC HMGB1 RWDD4 MDH2 ATP5F1A SRSF9 YWHAB MAP2 DCN PSMD4 VCP PDIA3 MAT2A SAFB RPL38 AFDN EIF4G2 SPTBN1 TAGLN RPS20 RPS9 ANP32B FUBP1 HNRNPCL1 BMS1 HNRNPL SART1 U2AF1 RBM12B PDCD11 SND1 SRPRB EIF4B RTCB YBX1 MRPL4 DBNL SEPTIN7 PTPN12 ABCF1 EIF4E FXR1 FXR2 CHGA RPS13 MRPL37 HIBADH ALDH7A1 PPIF FUS RPL21 NDUFS6 RPS12 NIP7 RPS28 PTBP2 DNAJA1 UTP23 CXXC5 FKBP1A SAP30BP MRPL14 PSMA4 GNL2 RPS27 SNRPD2 MAT1A SNRPA1 NIFK PLA2G1B RPS2 DHX30 RBBP5 RBM22 AGO3 ALYREF PCNP ZCCHC17 RPL27A SCAMP3 PMS1 HADH UCHL5 PDIA2 CGN DDX56 SLC25A48 FKBP3 ELAC2 HNRNPH2 RPL3 MRPL13 CCDC43 HSP90AB1 GNE PSPC1 HSP90B1 CAT FUBP3 GPR161 YWHAZ SLTM CARHSP1 ARPC1B TMPO PUS1 SYNCRIP NUCKS1 SNRPD3 MATR3 CSTF3 TRIM25 TMEM263 R3HDM2 H1-2 HNRNPA2B1 SRBD1 SUCLG1 HNRNPM RPL30 SEC61B ARHGEF2 LSM14A ACO2 GRN LLPH RBM19 SEPTIN11 MDH1 RBM3 DDX54 RPS6 RPL28 WBP11 MRPL22 CANX RPL4 VIM XRCC5 HSPD1 FBN1 NDRG4 AHCYL2 CPSF4 MTRF1 DAZAP1 PABPC4 CHMP4B CTNNA1 MRPS11 CSE1L SRSF11 ST13 EPB41 DBI ZRANB2 MYH14 NOP56 HMGB2 FLNB MACROH2A1 ZC3H7A TRMT10C P2RX7 SRP54 CSRP1 RPL31 RPL5 DHX15 DDX50 TCEA1 RBM28 GTPBP4 YARS1 ENSA ADAR DSP COPG1 HSPA5 HNRNPAB AHNAK YTHDF3 COA6 UPF1 RBM14 YAP1 PEG10 CHTOP CTNND1 MRPS7 LDHB ACAA2 MECP2 UNK UBE2M RPS8 PPIB CCDC124 RPL23 PCBP2 HSPB1 EIF5B R3HDM1 PDCD6IP STRBP RPL32 EEF1G XRCC6 METTL8 MTDH RRP12 SSBP1 SF3B1 RPS14 RPS24 FNDC3B SRSF1 RPS26 PRDX1 FAM120A ZC3HAV1 BASP1 EDF1 ZC3H11A NSF DNAJC1 NDRG2 CHCHD3 BAZ1B OGN GSPT1 RBM47 SHFL P4HB EIF4A2 NME1 DDX17 EIF4A1 RANBP2 HNRNPR RPL19 ATP1A1 HNRNPDL ELOF1 BRD2 FAU LRPPRC U2AF2 HNRNPA1 PTBP3 TRA2B TMEM214 MRPL27 NSUN5 SRSF2 AQR HNRNPC MANF RBMXL1 MTHFD1 SPTAN1 PURA CPLX2 CLASP2 H1-0 ST7 RPN1 SF1 EML4 GRWD1 RPS10 SRSF5 ARCN1 MMAA PCBP1 RPL10A TOP3B LAMA2 TRNAU1AP MRPS18A PEBP1 PPIE LIN7C YWHAG NPM1 GRSF1 RPL17 FKBP2 RPL7A RPL14 SUPT5H MRPS31 AIMP1 G3BP1 RPL15 CAPRIN1 RPS23 TMA7 DLAT HDLBP SEC31A PABPN1 PUF60 MAPT NOP2

Column: mmc2.xlsx-RBDpep-Symbol
Caption: al., 2012. RBDmap identifies an RBDpep at the N terminus of TXN (Figure 4B; **Table S1**)  Table S1. List of RBDs and Their Respective Peptides, Identified by RBDmap, Related to Figures 1 and S1
Genes (528): METTL8 RPL6 CISD2 CTNND1 CPLX2 ALDH6A1 PCBP1 UBQLN1 EIF4H RPUSD3 ZCCHC3 ANK3 XRCC6 DYNC1I2 KHSRP UBE2L3 COL14A1 ESRP2 RPL13 BMS1 MRPL4 UBAP2L PRRC2C RPS10 RPS28 STX18 SERBP1 CARHSP1 EIF3G NOP56 MDH1 TXN EXOSC6 CELF1 RPL3 RPL24 U2AF2 RPS20 HMGB2 MECP2 DLAT SF1 BAZ1B CIRBP RPL19 RTCB NONO RRP12 RPL4 H1-0 TMPO TKT MRPL19 CSDE1 TMSB4X HNRNPU HNRNPL SRSF1 SRPRB ST13 MSN ADK ZC3H11A ARCN1 RPS9 CCDC124 PEG10 MRPS7 LIMA1 HIBADH PDIA2 RPS14 MRPS31 LMNA HNRNPM IGF2BP2 MTHFD1 CPSF4 MDH2 HNRNPA3 RBMX LARP4B DRC9 TMA7 PPRC1 TRIM25 AFDN PUS1 CISD1 NME1 DLD CCDC43 PARP12 FNDC3B ADAR RPL14 TUFM GAS2 DHX9 MRPL28 TRMT10C SEC31A PCBP2 UNK SRSF3 MAP1B SRSF11 RPL31 STIP1 ACAA2 TIA1 PEBP1 CAPRIN1 EIF4E SCAMP3 RPL30 RPS2 RBM4 CAT ELAVL2 DST FAM120A NSFL1C TAGLN2 AQR NIFK SF3B1 SRSF6 HMGA1 CNN1 MRPS18A RPF2 FKBP1A MRPL13 RPS8 NDRG4 HNRNPH2 RBBP5 RBM5 CALD1 H1-4 CADM1 PTBP1 ZRANB2 H4C2 GCN1 PABPC1 HNRNPA2B1 CCDC9 HSP90AB1 HNRNPDL ACAT1 LARP4 MRPL22 CCT2 MTRF1 TRUB2 NGDN PTBP2 BRD2 COA6 TAGLN ZNF326 MRPL34 ABCE1 RDX DBT AIMP1 GNE GRN LASP1 DDX27 TNS1 R3HDM1 AGO3 HADH PUM1 NCBP2 RPL27A PRDX1 RPS24 MRPL27 RPL15 DDX17 YARS1 DNAJC1 SNRPD2 YBX1 MAP4 YBX3 COPB1 RPL23A PDCD6IP RPS3 SSB LIN7C ATP5F1C NUCLEOLIN WBP11 EIF4G2 RPL17 PLA2G1B CANX DHX30 H1-2 RPS5 U2AF1 RBM10 CSE1L CNOT12 RPL10A GSPT1 PHGDH COPG1 SNRPA1 DCN MTDH CHGA MRPL45 HSPA5 PSMC2 GRWD1 ZFP36L2 RACK1 SNRPD1 PDCD11 RPS3A HNRNPH1 VCP CNDP2 RBM14 CSTF3 NUFIP2 EIF4A1 DDX21 DNAJA1 PDIA3 EPRS1 ENO1 SAP30BP RPS27 FXR2 PABPN1 PTBP3 RNH1 SPTAN1 ANP32B RWDD4 CXXC5 MRPS23 TMEM263 ACO2 ALDOA HSPA9 RPL12 TACO1 ZC3HAV1 CGN CNBP TARS1 PSMA4 EML4 HNRNPAB NOP2 OGN TIAL1 ADD3 CC2D1B GPR161 RPS26 PPIE EEF2 DDX50 MAT1A RBM39 FASTKD2 MRPS18C EIF3I SRSF2 LSM14A MANF RPL18A ALDH7A1 LDHB RBM47 TCEA1 RPN1 RPS13 PSMD4 PARK7 RALY RBM28 NSUN2 HMGB1 SFPQ CHMP4B NSF USO1 TOP3B TARDBP NDRG1 RPS19 SAFB STK10 XRCC5 LARP1 PDAP1 EIF4G1 GP2 CEP43 MATR3 HSPB1 SRSF5 RBM22 RPS12 PSPC1 ARHGEF2 UTP23 SNRPG HNRNPR PPIL4 FLNA PDLIM5 RANBP2 SPTBN1 EIF5B SRP54 FXR1 ZCCHC17 FKBP3 TPX2 PPIF NOP58 SPEN PMS1 NUCKS1 HNRNPCL1 CD44 UPF1 P4HB FBN1 HNRNPC RPL38 TAF15 PPIB RPS6 RPUSD4 FLNB EIF2S2 PWP2 YWHAG P2RX7 PTPN12 AHNAK CHTOP ENSA HSP90AA1 DAZAP1 IGF2BP1 RPL36 IGF2BP3 TMEM214 MAPT BASP1 LIN28B HSPA8 RPL7A MAP2 DNAJB12 DBNL FKBP2 HNRNPLL ABCF1 FUBP1 SSBP1 RPL5 YWHAB SEPTIN11 NHP2 SHFL RPS16 ALYREF ALDOC NAA50 DHX8 DDX5 EWSR1 RPL32 RBM45 RBM19 SEPTIN7 SLIRP SUCO SF3B4 CLASP2 NDRG2 CSRP1 EIF4A2 EDF1 G3BP1 H1-5 MRPS11 SRPRA NPM1 EIF4B GTPBP4 RPL23 ATP5F1A VIM SNTB1 FUS CHCHD3 GMPR2 UCHL5 ALDH18A1 MRPL37 TRA2B PUF60 ERP29 SEC61B CTTN RSL1D1 ARPC1B SYNCRIP DCTN2 HNRNPA0 MYH14 SLC25A48 LAMA2 MSI2 RBM15B NDUFS6 R3HDM2 TCP1 SART1 EEF1G SRP72 POLDIP3 SRBD1 DHX15 A1CF YWHAZ STRBP ATP1A1 GNL2 TSLIG3A ELOF1 HNRNPK TES YAP1 CRYAB SRSF10 RPL28 TSFM MACROH2A1 RBM12B IDH2 SPAG9 ZC3H7A SNTB2 LRPPRC NOP9 RBM15 CTNNA1 CSTF2 NSUN5 GRSF1 SUCLG1 ELAC2 AATF LLPH SRSF9 RBMXL1 HNRNPA1 HSPD1 EPB41 HSPE1 PURA UBE2M MAT2A HNRNPD RPLP2 SRRM2 HSP90B1 ILF3 SND1 PDS5A PCNP CFL1 HDLBP DBI DDX54 ELOA NIP7 ZFR ILF2 MRPL51 SLTM AFF4 RPS23 RBM3 SEC62 HNRNPF TRNAU1AP DSP ATXN2L FUBP3 PTCD3 TRA2A PABPC4 SORBS1 MMAA SUPT5H SNRPD3 MYBBP1A MRPL14 SRSF7 DDX56 AHCYL2 STRAP HNRNPH3 FARSB ELAVL1 PPID RPL21 NQO1 MRPL24 RBMS2

Column: mmc2.xlsx-CandidateRBDpep-ENSG
Caption: al., 2012. RBDmap identifies an RBDpep at the N terminus of TXN (Figure 4B; **Table S1**)  Table S1. List of RBDs and Their Respective Peptides, Identified by RBDmap, Related to Figures 1 and S1
Genes (860): RRP1B RBM34 RPS24 PNN NASP HNRNPH3 STAU2 ZNF106 DTD1 DHX9 MRPL19 SQSTM1 MTERF3 SMOC1 NUP42 MRPL27 FNDC3B PABPN1 MALSU1 EIF4A3 SNU13 ARFGEF1 DLD DHX15 CNDP2 FKBP3 AHNAK EPRS1 CCDC9B DDX10 HNRNPH1 ZC3HAV1 XRN2 DNMT1 CNN1 UTP18 MAP2 KIF5B ILF3 ITGB1 RPL32 TCEA1 PATL1 SFPQ PPP1R10 GCN1 RPL11 DDX18 CCDC9 MRPL4 ALDOA WDR75 PABPC4 LSM14B SAFB RPL31 APOBEC3C MYBBP1A RPL23 CGN ESF1 CYB5A TARBP2 TMPO ATXN2 RBMX2 U2SURP TRIP6 SSB A1CF MEX3C UPF1 NOP2 EEFSEC TNS1 MSN USP10 MRPL1 PDIA3 RAN RPL12 MRPL2 RRBP1 PPP1R8 PES1 SCG3 RNH1 ANKRD17 SNRPE P4HB DHX33 RBM33 RPS3 DUS3L RPL18A MRPL3 BYSL DDX6 RBM19 PARK7 PPIA RPL37A RAP1GAP2 CCDC124 SCAMP3 FXR2 CPS1 SRSF6 ILF2 CORO1C GEMIN5 PDCD6IP MBNL1 HNRNPUL1 NAT10 TFAM LDHB NFIC NUDT21 LMO7 PPIF UBR4 MCRS1 EIF3I KDM1B TRMT1L ZCRB1 PIP UTP25 CDC37 RPS21 PFN1 DDX17 ALDOC PPIB SRSF2 DLG1 PPAN SAP30BP DHX57 TARDBP TRMT10C RTF1 ANP32B MAP4 VCP RPL8 UBE2O HNRNPL NOP14 PTPN12 CSTF3 HNRNPA0 MRPS5 BCLAF1 PA2G4 NACA RBM10 ANXA11 HNRNPM LARP7 PEBP1 HNRNPAB PPP1R12C RPL29 FASTKD4 XRCC6 YARS1 CELF1 SNRPG MRPL28 DCN MCRIP2 IDH1 SRP72 SLTM LPP RPL35 IGF2BP3 TESC PPP1R12A CNN3 NOC2L PTCD1 PRDX1 CKAP4 EML1 ELOA TRNAU1AP ARFGAP3 TMCO1 EIF3E MRPS7 MTO1 CRIPT PHLDB1 G3BP1 AK2 DDX28 ARCN1 CSRP2 EWSR1 LASP1 EIF3D YWHAG JMJD1C CRCT1 HSP90B1 RPS13 TRUB2 PSMA6 GNL3L GSPT1 CSTA CLASP2 SYNE1 NSUN5 RBM22 RPS3A NOL11 NOLC1 UNK ESRP2 VIM POP1 DNAJB12 CSDE1 ZC3H15 SLIRP PRELP CAD MYLK TRMT2A GFM1 EIF4G2 CDC42EP4 AGFG1 RPN1 DEK SRSF11 CPSF4 CAMSAP2 MTHFD1 ABT1 HNRNPU HMGB1 RBM39 PTBP1 FRMD4A NCOR2 REXO4 SPATS2 RPUSD4 TKT HNRNPF PABPC3 YBX1 MYH11 RRS1 PUM2 POLRMT HMGB3 TENT4B RBM12 MSI1 MRPL39 LMNA SRSF1 RPS28 HNRNPR PCBP1 RPL4 NDRG4 GPR161 RPA1 PCNP RBPMS CENPF SRPRB HADHB EEF2 TDRD3 NEB CCDC86 STIP1 G3BP2 PRDX6 FARSB RBM45 MKI67 BMS1 DNAJC1 CDK11A NXF1 SUPV3L1 DNAH2 MGME1 STMN1 SCYL2 C11orf58 HCLS1 NPM1 GTPBP8 SRP14 RPS19 PARP12 RARS1 STRBP PSMC2 RIDA SRSF3 BHMT MRPL13 GNL3 H1-5 SRSF5 FASTKD2 AKAP1 EFHD2 LIN7C SF3A2 DBNL POLR2A SPTBN1 ELAVL1 UTP15 MACROH2A2 BASP1 ATP5F1A GAB2 NOL8 CSRP1 RPL18 SND1 TRA2B NAA50 MTPAP RBM5 NUP35 HSPE1 DDX50 FAM50A PSMD9 DDX54 CHD4 SRP54 GRWD1 WBP11 SCAMP1 HSPA5 ARHGEF12 ZFP36L2 NEMF HSPA6 FAM120A HDGF RPL6 UTP20 STARD9 TPD52 PARD3 TOR4A MYO5A LSM4 HNRNPC HNRNPD RPS11 TNPO1 CHD8 SEC61B PPID RUVBL1 RPL23A MRPS25 MRPS28 FAM120C CNBP SPTAN1 JPT2 ARPP19 ATP5F1B SNRNP200 NOP53 TCP1 PTBP3 APTX R3HDM1 PRR3 RPS6 LSG1 RPS4X FZD6 DHX8 CCAR2 TMEM214 ALDH6A1 EIF4H SON SERBP1 RBM6 CALML5 ZNF706 MDH2 UBE2L3 RPL36 ACAT1 RPL7A CUL4B TBL3 SMARCC2 TUFM PIN1 TSN DAP ZC3H13 ENO1 ANK3 CTTN FBL RANBP10 MAT1A DHX36 SORBS1 KRI1 RPS16 SARS1 IGF2BP1 RBM15 RBMS1 NOP56 MSI2 PRPF8 HNRNPA3 RPS5 HNRNPA2B1 YWHAE SNRPF CFL1 MTDH RPLP0 DHX30 KIF13B CLTB DHRS4 RPL5 TOP3B AKAP8L ELAVL2 YTHDF1 EXOSC2 ANXA2 GTPBP4 SRRM1 MRPS24 GTF2F1 PURB TIA1 HDLBP ZCCHC7 HNRNPH2 SEC23IP TMA16 HSPA9 RBM27 RBM14 MOV10 ELAC2 LARS1 RANBP2 MRPS31 DCAF13 TLE3 EML4 ARHGAP11A DIMT1 TBL2 HNRNPLL HMGB2 SPEN AHCY NUMB DDX31 DSTYK TIMM10 MATR3 RAB1B BRD2 C7orf25 DAZAP1 RBMS2 RPS8 RPS25 IMP4 TMSB4X AGO2 RRP8 RPL17 DDX51 NONO MRPL43 RRP12 API5 GATM PDAP1 HNRNPA1 POLR1G COL14A1 GOLGB1 PRKDC SNRPD2 ATXN2L RPL22 DYNC1I2 RPS2 YWHAQ PDLIM5 EXOSC4 CDC42 RACK1 ZC3H14 TUBA4A NRBP1 GRB2 HPRT1 DDX46 VCL CSNK1D EXOSC6 CDV3 SRSF7 RALY CEBPZ DRC9 S100A9 RDX RBM26 USP36 PRRC2C UBQLN1 SRSF9 EIF3A NUSAP1 CC2D1A QTRT1 HNRNPUL2 YBX2 RAVER1 PURA METTL16 NOP58 NKRF MACF1 TRA2A MANF SRRM2 LAP3 MTERF4 SNTB2 PHB1 PTPRG BAIAP2 CCDC47 PTBP2 SRRT EIF4A1 FUBP1 EIF4B IGF2BP2 MRPS23 RBM28 DKC1 XRCC5 GPS1 RPS14 RPL19 MRPL18 ZC3H18 CSE1L SF3B1 FUS FXR1 MAT2A NDC1 NDRG1 PRPF3 STRAP MRPL37 DDX3X NOM1 CSTB PABPC1 CCT7 CHGA PIGR AQR DYNC1LI1 IMPDH1 LTA4H PUF60 DDX5 FUBP3 NUCKS1 HSPA4 SLC45A4 NUFIP2 SF1 SF3B4 MEX3D PCF11 TIAL1 PELO TMEM131L GOT2 ZC3H7B RPL28 PYM1 ZC3H7A DARS1 MRPL32 SRSF10 LARP4 MACROH2A1 MRPS9 NIFK CISD1 RPSA PRP4K USO1 SMNDC1 RBPMS2 PRRC2A LARP1 FMR1 IQGAP1 DSP SERPINI2 TOM1 WDR3 GRSF1 PWP2 RPLP2 PEG10 LRRC47 RRP7A RPF2 RPL13A CNOT3 H1-4 TMEM106B NSA2 ALYREF SH3KBP1 UPF2 GLOD4 YTHDF3 DDX21 CIRBP RPS12 MARK2 RBMX PCBP2 ADAR RBM12B EIF3J NUCLEOLIN PSPC1 MRPS16 SRBD1 CADM1 TFB2M RBM24 EIF3H LSM8 USP19 SF3A1 ERAL1 RPS27A U2AF2 PAK2 SLK AZGP1 HNRNPDL RPL30 KNOP1 SYNCRIP HNRNPK KIF1B SAP18 NSUN2 PDCD11 CHD3 PTCD2 SARDH ABCE1 PRPF40A LRRC59 STIM1 KTN1 KHSRP EDF1 PHGDH RBM4 TAGLN MRPL50 NOC3L RPL27A CCDC137 CARHSP1 ZC3H11A TUT4 CPEB4 RPS19BP1 PREB FNBP1L HNRNPCL1 GAR1 NARS1 ITGA1 RPL13 HP1BP3 DDX56 EIF4A2 NTPCR RBM17 RPL38 CLINT1 ALKBH1 COPB1 MRPS26 LRP1 UBAP2L RAP1GDS1 EIF4G1 NFXL1 ADD3 IMPDH2 CCDC43 HSPD1 FTSJ3 TES PUM1 RPS27 CDC5L PFDN2 SNRPD3 GNL2 SNRPN C11orf68 MRPS11 YTHDF2 EIF3G MCAT DNM1L AFDN H1-10 DCD NIN SPAG9 TNRC6B SLX9 UBE2M CTNND1 FLNA SUPT16H MECP2 TLN1 CCT2 MDH1 UTP14A MAP1B LLPH DST IMP3 COA6 PPIL4 SRPK2 RSL1D1 EBNA1BP2 PACS1 HSPB1 DNAJA1 CHCHD3 MBNL3 WNK1 ETFA WDR36 PUS1 AHCYL2 NME1 PMS1 SEPTIN9 SEC62 RPL21 UTP4 LRPPRC TECR HADH MEPCE RPL3 NOP9 CAPRIN1 S100A8 ST13 ZCCHC9 CTNNB1 SNRPA IQGAP2 ZKSCAN1 LAMA5 TSLIG3A RPL14 EEF1G CPLANE2 YBX3 EEF1A1 YWHAH NOL7 RPL24 ALDH2 RSL24D1 DIP2B MTREX NDRG2 AAMDC TPI1 TRUB1 MRPL24 TMEM230 KHDRBS1 PTCD3 FRMPD3 SNRPA1 TPD52L1 CSTF2T LSM14A RBM38 STOML2 ARHGEF2 ASPM DYNC1H1 CPSF7 SUB1 TAGLN2 URB1 CWF19L1 ENSA RPS15 BRIX1 LIN28B EIF5B PUM3 SH3PXD2B FASN SAFB2 BTF3 CCT3 R3HDM2 RBM47 EIF5 RPL7

Column: mmc2.xlsx-CandidateRBDpep-Symbol
Caption: al., 2012. RBDmap identifies an RBDpep at the N terminus of TXN (Figure 4B; **Table S1**)  Table S1. List of RBDs and Their Respective Peptides, Identified by RBDmap, Related to Figures 1 and S1
Genes (863): HADHB CAPRIN1 NDRG1 TES UBAP2L GTPBP4 POLR2A APTX NOP2 ELAVL1 YWHAQ NSUN2 DYNC1I2 RBPMS2 MRPL19 SF3A1 HSPA9 RIDA HNRNPUL1 NOM1 MCAT GATM POLR1G TRNAU1AP CLINT1 PREB TSLIG3A PA2G4 CELF1 PCBP2 MTREX ENSA LARP7 RDX NUP35 DCN RBMX MRPL2 SRSF10 RRP7A ZCCHC7 CCDC124 USP36 TRA2A SND1 ZNF706 CDV3 MRPL37 MSI1 UBE2O COL14A1 GRB2 RACK1 PTBP3 DDX10 EML4 HCLS1 MYH11 SNTB2 SAP30BP CSTF3 GLOD4 DHX57 IMP3 MRPL27 SRSF2 HNRNPH2 RPL18 LSM4 EIF4A3 RBM14 RTF1 IGF2BP3 PPP1R12A NAA38 RBMS1 SNRPA TMCO1 DDX50 TRMT10C AHCYL2 RBM10 RPL35 SRP72 UTP18 HNRNPR GPS1 TRUB1 PUM2 LSM14B CSTA BYSL EIF3I FLNA DRC9 RPL12 JMJD1C ZC3H14 DNMT1 MRPL24 HSPB1 HNRNPDL TMEM131L MCRIP2 HMGB3 EIF3H CDK11A MKI67 MAP4 TENT4B CSRP2 UTP15 NUMB CSTF2T AHCY RPF2 CCT3 PPIL4 GTF2I DYNC1H1 BHMT DDX5 MRPL1 CHGA PRRC2B SCG3 YBX1 HNRNPU UTP4 TOM1 SMOC1 CUL4B PRPF8 DCD RPS19 CADM1 MRPL3 EIF4B PARD3 EPRS1 ILF2 WDR46 PPAN EFHD2 LMO7 PRDX1 DTD1 RANBP2 LSG1 AFDN UTP25 MAP1B YWHAE NCOR2 NOP14 PACS1 BAIAP2 ITGA1 RAN PHGDH XRCC5 DKC1 EIF4A2 HSP90B1 SUPV3L1 DIMT1 SPEN SEPTIN9 HNRNPCL1 SRP14 ARHGAP11A SPATS2 CPS1 FASN ALYREF MRPS11 C7orf25 DCAF13 URB1 NONO COA6 PDIA3 U2AF2 ZC3H13 NUP42 CHCHD3 SH3PXD2B SH3KBP1 RPLP0 HP1BP3 CAMSAP2 TMA16 SLTM PUS1 MYO5A SRRT DDX46 CSNK1D GRSF1 TPD52 KTN1 NOL7 BMS1 MRPS16 DDX18 RPL23A PCBP1 DST RPS12 PRELP HNRNPM HSPA5 STMN1 NPM1 DEK DDX31 SRSF3 PSPC1 BCLAF1 SFPQ P4HB XRN2 NDRG4 HNRNPK ARFGAP3 MRPL45 KIF1B RRP1B AK2 MAP2 UTP14A HNRNPUL2 AAMDC RPS19BP1 MRPS28 PURB CNDP2 DNM1L UNK TARBP2 DDX6 CNN3 KNOP1 DDX51 MSN RBM28 CLTB CCDC9B SYNE1 RPL13 CORO1C GRWD1 LAMA5 FUS ASPM RPS11 CISD1 TPI1 MACROH2A1 RPL7A ZKSCAN1 DIP2B FRMPD3 CWF19L1 SAFB2 RBM8A MRPS21 PTBP1 MEX3D PPP1R12C EML1 RPL24 API5 RPS2 SUB1 GTPBP8 LARS1 IDH1 TMSB4X EEFSEC KHSRP ATXN2L S100A9 ATP5F1A RPA1 LLPH RBMS2 DNAH2 PCF11 MRPS24 MTERF4 SERBP1 CC2D1A SNRPD2 S100A8 DHX9 SARDH FNBP1L NUDT21 DHX15 RPL13A RBM24 TAF15 ESF1 SRP54 MTPAP RPL14 CSDE1 MRPS31 GFM1 MALSU1 VCP STRAP CNBP RPS3 ARFGEF1 METTL16 NAA50 DLG1 MRPS23 NASP APOBEC3C DDX17 SNRPF CDC5L STARD9 NOC3L RPL18A VCL CENPF SRSF1 MRPS9 SRSF9 ZC3H7A GPR161 PDAP1 HNRNPA2B1 MOV10 RPL17 GOT2 RSL1D1 PABPC1 SMNDC1 HSPE1 ADAR PCNP RBM15 FASTKD2 GTF2F1 NOLC1 PTCD1 STRBP LMNA RPL21 SNRPN DSTYK SLIRP MYLK SRRM2 CTTN RPS3A MANF LSM14A R3HDM2 RPS8 NTPCR RPS6 MRPL32 SEC23IP RPS24 FAM50A DHRS4 SRSF7 PIN1 ELAVL2 NOL11 PES1 TARDBP LIN7C POP1 UPF1 PRRC2C HMGB2 KDM1B ST13 ALDOA EIF4H ZC3H15 QTRT1 RPL3 EIF4A1 PPIA MYBBP1A HSPA6 RPL5 MACROH2A2 DHX8 EEF1G PEBP1 RARS1 CRIPT ERAL1 ATXN2 PRR3 SF3B1 CDC42EP4 CIRBP RBM38 PABPC4 NAT10 YBX2 RPL29 HNRNPLL SEC62 CPSF7 MTERF3 PTBP2 CARHSP1 NUFIP2 MECP2 DDX21 ZCCHC3 RPL6 PSMD9 SRBD1 ENO1 ZNF106 REXO4 ELAC2 SEC61B YWHAH UPF2 PATL1 GEMIN5 PIGR CCDC47 NIN SF3B4 YTHDF1 CNN1 RBM6 SRSF6 RPS28 LENG9 DNAJC1 SRSF5 SRSF11 USP10 COPB1 EXOSC4 DDX52 NOL8 EXOSC2 ARHGEF2 LPP HSPA4 LRRC59 TAGLN NOP58 MRPL43 MBNL1 UTP20 RBM12B RBM12 CCDC86 PPP1R8 IGF2BP2 NSUN5 RSL24D1 ZC3H11A R3HDM1 YARS1 WDR75 TUBA4A GAB2 SNRPE AQR UBE2M DSP TNRC6B EEF2 RPL23 FARSB PEG10 LRRC47 NOP9 RPL31 SLK HNRNPD ZFP36L2 HSPD1 STAU2 KHDRBS1 NIFK ZCCHC9 TMEM230 LDHB RPL27A NUSAP1 GCN1 SQSTM1 SLC45A4 SRPRB RBM47 CTNND1 ZC3H7B ALDOC LRPPRC ILF3 GSPT1 EWSR1 NOC2L RPL32 MCRS1 TNS1 FASTKD4 PPP1R10 CCAR2 MACF1 CHD4 TFAM RPL36 PUM3 ARCN1 WNK1 HADH RPL38 RPSA A1CF NEB MRPL4 LTA4H PFDN2 TPD52L1 YBX3 EDF1 MRPL50 CCDC137 RPL19 RAP1GAP2 SON SPTAN1 CKAP4 NOP56 DNAJA1 GNL3L IMPDH1 TKT TIMM10 MEX3C SCAMP3 TMEM106B CPSF4 MATR3 HDGF DARS1 DDX56 MARCKS FXR2 RBM27 NFXL1 USO1 FTSJ3 MRPL39 ZCRB1 TECR SSB DHX33 TCP1 FKBP3 MDH2 HPRT1 RPL8 RCC1L MBNL3 UBR4 RPL11 CLASP2 MDH1 FBL SYNCRIP PARK7 SCYL2 ABT1 ABCE1 MGME1 RAP1GDS1 LARP4 PSMC2 EIF3J RBM22 CTNNB1 TCEA1 PTCD3 RANBP10 ALDH6A1 DAZAP1 RPL4 H1-4 CPEB4 MTHFD1 BRD2 TRMT1L CSE1L RBMX2 FXR1 ZC3H18 CRCT1 AKAP8L AKAP1 IQGAP2 PABPC3 ATP5F1B GAR1 STIM1 PTPRG HDLBP RUVBL1 PRPF40A RPUSD4 HNRNPH3 WDR3 IMPDH2 LARP1 FRMD4A POLRMT RPS14 PUF60 SNRNP200 HNRNPL SERPINI2 LIN28B TDRD3 PSMA6 SF1 LAP3 IQGAP1 ANKRD17 NUCLEOLIN RBM19 EXOSC6 FUBP3 HNRNPH1 STOML2 ARPP19 EIF5 YTHDF2 TOR4A TRA2B PDCD11 ANXA2 IMP4 AHNAK SORBS1 RBM5 CPLANE2 MAT2A HNRNPAB ADD3 NKRF SAFB RPL37A PTPN12 NSA2 RNH1 ESRP2 RBM4 RAB1B C11orf58 PFN1 DLD BRIX1 BTF3 RRS1 SPAG9 DHX36 PPIF CCDC43 GNL2 NARS1 SUPT16H CAD MAT1A RPS5 NME1 RPS15 IGF2BP1 SMARCC2 U2SURP EIF3E KIF13B H4C2 PMS1 PABPN1 PRDX6 BASP1 YWHAG PNN CHD8 NFIC DHX30 SAP18 CCT2 RPN1 TUFM FMR1 TOP3B ALKBH1 NOP53 CHD3 HNRNPA1 DUS3L RPL28 RRP12 AGO2 G3BP2 HMGB1 TLE3 RPS27 CCT7 TUT4 TRIP6 TMEM214 PDLIM5 KIF5B EEF1A1 PWP2 RPS13 MRPS7 TSN MRPS5 RPS27A ARHGEF12 RBM33 EIF4G1 AGFG1 ZC3HAV1 NDC1 HNRNPA3 CDC42 HNRNPA0 MTO1 SNU13 DNAJB12 NDRG2 PRRC2A CYB5A TFB2M PUM1 RBM34 TNPO1 C11orf68 WDR36 STIP1 ANXA11 PAK2 RPL30 RRP8 CSTB NACA HNRNPF MRPS26 CNOT3 CFL1 HNRNPC RPLP2 TRUB2 CALML5 SRPK2 WBP11 VIM PELO DDX3X TIAL1 PPID PDCD6IP TIA1 SNRPA1 NUCKS1 MRPL18 G3BP1 PHLDB1 RRBP1 MEPCE TBL2 CGN PPIB MRPL28 EIF3A EIF3G NRBP1 ACAT1 RBPMS PRP4K SNRPG CCDC9 TRMT2A PHB1 PURA DYNC1LI1 CDC37 TMPO GNL3 DDX28 EBNA1BP2 TESC RPS4X H1-5 DDX54 RALY NEMF SRRM1 ETFA MTDH PRPF3 AZGP1 XRCC6 RBM45 SNRPD3 TLN1 UBE2L3 RBM26 CEBPZ ALDH2 TBL3 MRPS25 ANP32B UBQLN1 TAGLN2 RPS25 MARK2 LASP1 ELOA LRP1 SF3A2 PARP12 EIF4G2 RBM17 RPL22 PRKDC ANK3 FAM120A SPTBN1 SLX9 PIP PTCD2 CSRP1 MSI2 FNDC3B KRI1 ITGB1 FUBP1 EIF5B MRPL13 FAM120C PYM1 RBM39 DBNL GOLGB1 EIF3D RPL7 NXF1 H1-10
